Paper: PMC4070873
Gene lists read by software from the paper's tables and supplementary files (Rummagene). Names were converted to human gene symbols, whatever the organism studied; row order is not kept.

Column: 12864_2013_6137_MOESM6_ESM.xls-TGFb_signature-Symbol
Caption: TGF-β exposure (21%) and a great majority hypermethylated (n = 440, 82%) (Additional file **6**)  Additional file 6: Table S3: List of differentially methylated sites in response to TGF-β and in two cell lines, Huh7 and HepG2 (TGF-β signature). (XLS 395 KB)
Genes (289): AAK1 ABHD16A ABI1 ABLIM1 ACOX1 ACSF3 ACTR3 ADAMTS10 AFAP1L2 AFDN AGRN AHNAK AKAP1 AMIGO1 ANKRD13A ANKRD2 ANKRD9 ANO4 ANO6 APLP2 ARHGAP27 ARHGAP31 ARHGEF12 ARHGEF3 ARID1B ATP5MC2 ATP6V0D1 BCAR3 BHLHE40 BMP1 BRD2 C5 CACNA2D1 CALD1 CAPZB CAST CCT3 CD160 CDK12 CDKN1B CDYL CFAP45 CIT CLDN14 CLU COL1A1 CRIM1 CTSH CUX1 DAP DCK DDAH1 DDX39B DDX4 DENND2B DEPDC1B DLX1 DNAH17 DNLZ DNMT3B DOP1B EHF EIF4E ELL ELL2 ELMOD3 ENKD1 ENTPD6 EPHX1 EPPK1 ERLIN1 ETFB EXOC6 F2 FBLIM1 FBXL4 FBXO32 FBXO38 FOXK2 FOXP1 FUS GATA6 GATB GIPR GLIS2 GMEB2 GPC6 GRB10 GREB1 HDAC5 HDLBP HEG1 HMGA2 HMGXB4 HNF4A HNRNPUL1 HPS4 HTT IFFO2 IFT140 IL18 IL1R1 INCENP IRAK2 ITM2C ITPK1 KANSL1 KAZN KCNT2 KCTD7 KIAA1549 KIFC3 KLC1 KLHL25 KRT7 KRT80 LATS2 LBH LCLAT1 LIFR LIMA1 LIMD1 LIPC LITAF LONRF1 LOXL4 LPP LRRC3 LTBP2 LTK MAEA MAP7D1 MAPKAP1 MASP2 MICAL2 MLLT10 MLX MRPL21 MSANTD3 MSI2 NAIF1 NCS1 NDFIP2 NEDD9 NELFE NFE2L2 NISCH NLRP1 NREP NRF1 OGFOD3 ONECUT2 PACS1 PALLD PAM16 PARD3B PCGF3 PCID2 PDE3B PDGFA PDGFB PDLIM1 PDLIM7 PGCKA1 PHACTR2 PHLDB1 PIEZO1 PITPNC1 PKM PLCE1 PLCZ1 PLEC PLEKHA2 PLEKHA7 PLPPR2 POC1A POLG PPP1R18 PPP3CC PPP6R3 PRELID2 PRKAR1B PRKCE PRKCQ PSAT1 QRICH1 R3HDM2 RAB8B RAD51B RASA3 RASGRF1 RB1 RCBTB1 REP15 RFC2 RFX1 RGL2 RHBDF1 RHOBTB1 RNF121 RPL13 RPS18 RRBP1 RREB1 RTN4IP1 S100A2 S1PR5 SAMD4A SAP30BP SCHIP1 SCN2B SCRN2 SDC2 SEC23B SEH1L SEMA4B SGMS1 SH3GL1 SHROOM3 SIK3 SKI SLC16A3 SLC2A1 SLC2A13 SLC38A7 SLC43A2 SLC67A1 SLC6A6 SLC7A1 SNRNP40 SNX1 SNX10 SNX17 SPRED2 SPSB1 SQSTM1 SREBF1 SRPX2 SSBP3 ST14 STARD13 STK31 STS SUN1 SYAP1 SYNGR3 SYNJ2 TANC1 TAP2 TBC1D1 TBC1D16 TBC1D8 TBCD TEAD2 TGFB2 THADA THRAP3 TIAM2 TIMP2 TLE1 TLR5 TMEM185A TMEM86B TNIK TNS1 TNS3 TOLLIP TOM1L2 TRIM26 TRIM54 TRIM71 TRRAP TSPAN18 TSPO TTC7A TXNDC11 UBE2J2 UBE4B UBXN1 UNC93A USP40 VMP1 WDR81 XPNPEP1 YIPF1 ZDHHC18 ZMYND8 ZNF385A ZSWIM1

Column: 12864_2013_6137_MOESM7_ESM.xls-TGFb_transcriptome-Symbol
Caption: methylome switch on the phenotype, we performed a whole genome expression analysis in both, Huh**7**  Additional file 7: Table S4: Genes differentially expressed (including gene ontology and pathway analysis) in response to TGF-β. (XLS 258 KB)
Genes (1021): AACS AASDH ABCB1 ABCC10 ABCC2 ABCC5 ABHD14A ABHD16A ABHD17C ABLIM1 ABTB1 ACAA2 ACACA ACLY ACOX1 ACSL3 ACSL4 ACSS2 ACTB ACTG1 ACTN4 ACTR10 ADAM19 ADARB1 ADD1 ADD3 ADM2 AGFG1 AHCYL1 AHNAK AIMP2 AK1 AK3 AK4 AKAP13 AKIRIN2 AKR1B10 AKR1B15 AKR1C4 ALCAM ALDH3A2 ALDH3B1 ALDOC ALOX5AP ALPK2 ALPP ALX1 AMBP ANAPC13 ANKRD20A1 ANKRD52 ANKZF1 ANTXR2 ANXA2 AP1G1 AP1M2 AP3D1 APOBEC3B APOBEC3F ARG2 ARHGAP17 ARHGEF16 ARHGEF17 ARHGEF2 ARID5B ARIH2 ARL2BP ARMCX3 ARPC4 ASAP2 ASL ASNS ATF6 ATG2A ATIC ATP2C1 ATP5ME ATP6V0A1 ATP6V0E2 ATP6V1D ATP6V1F ATP9B ATRN AVEN B9D2 BAG6 BCAS1 BCAS4 BCCIP BCL2L1 BCL7B BCR BGN BICRA BIRC5 BLVRB BMAL1 BMP1 BMP4 BMPR2 BOLA2 BRD2 BTAF1 BTG2 BTN3A3 BUB1 BUD23 C12orf76 C19orf12 C1S C1orf53 C21orf58 C2CD2 C4BPB C6 C6orf62 C8B CACNA2D4 CADM1 CALD1 CALHM3 CALM2 CALM3 CAMK2G CANX CAPN12 CAPRIN2 CASP3 CASP4 CBLB CBR4 CBX5 CBX7 CCDC102A CCDC183 CCDC7 CCDC9B CCL14 CCNB1IP1 CCND1 CCND3 CCNG1 CCT2 CD200 CD24 CD83 CDC16 CDC37 CDCA5 CDK10 CDK18 CDK2AP1 CDK5RAP2 CDK6 CEACAM1 CEBPB CENATAC CEP135 CEP43 CEP55 CEP89 CER1 CERCAM CFI CGN CHKA CHLSN CHRAC1 CHST3 CIDEB CKAP2L CKLF CLDN1 CLDN12 CLDN15 CLDND2 CLEC16A CLIC1 CLPTM1L CLTA CMIP CMPK1 CNKSR3 CNNM3 CNOT6 CNOT8 CNPY3 CNTRL COASY COCH COL16A1 COL18A1 COL4A5 COL4A6 COMMD1 COMMD7 COMT COQ9 COX6B1 CPLX1 CPOX CRABP2 CRB3 CREG1 CRELD1 CRIP1 CRIP2 CRK CRLS1 CSNK2A2 CTBS CTH CTNS CTPS1 CTSA CTSL CTSV CTTN CTXN1 CUTC CXADR CXCL16 CXXC5 CYB5D1 CYFIP2 CYP2J2 CYP51A1 CYTH2 DACT2 DAG1 DAPK1 DBN1 DBNL DBP DBT DCAF10 DCAF11 DCAF7 DCBLD2 DCTPP1 DDA1 DDAH1 DDIAS DDX19B DDX56 DEF8 DENND11 DENND1A DENR DEPTOR DESI2 DFFA DHCR24 DHCR7 DHPS DHRS11 DHRS3 DHRS9 DIABLO DIAPH3 DKK1 DLK1 DLL3 DMKN DNAJC10 DNAJC13 DNAJC9 DNHD1 DNMT3B DOCK11 DPCD DPPA2 DSE DUS2 DUSP22 DUSP5 DUSP6 DYNC1I2 DYNLL1 EBNA1BP2 EBP ECE1 EDEM1 EDEM2 EEIG1 EFEMP2 ELAVL1 ELOVL6 ELP6 EML4 ENO3 ENTREP3 EPAS1 EPB41L5 EPCAM EPDR1 ERAP2 ERBB3 ERGIC3 ERLIN1 ERMP1 ERP27 ERP29 ESAM ESRRA EVA1A EXO1 F2R F7 FAAH FAAP24 FABP5 FAM13A FAM162A FAM171A1 FAM43A FANCI FASTKD4 FBLN1 FBXO21 FBXO34 FBXO44 FDFT1 FDPS FERMT2 FIG4 FIRRM FKBP1A FKBP4 FKRP FNBP4 FNDC5 FOXC1 FOXN2 FOXO1 FOXO3 FOXO4 FTH1 GAPDH GAPVD1 GATA1 GBA1 GCH1 GEMIN6 GFUS GINS3 GIPC1 GJC2 GK GLE1 GLMP GLRX GLTP GMIP GNAI2 GNE GNPDA1 GNPTG GOLIM4 GPATCH4 GPD1L GPR12 GPT GPX2 GPX3 GRAMD4 GRB14 GRB2 GRK2 GRN GSDMB GSE1 GSR GSTO1 GTF2A2 GTF2IRD2B GTPBP8 GTSE1 H2BC12 H3-5 HARS1 HASPIN HDAC11 HDAC6 HDAC7 HDDC2 HECTD2 HGD HLA-DRB3 HLA-F HMGA1 HMGCL HMGCR HMGCS1 HNMT HNRNPAB HNRNPC HNRNPM HNRNPU HOXA5 HSD17B12 HSPA9 ICAM2 ID1 ID2 ID3 IDI1 IDUA IFI27L1 IFI27L2 IFNGR1 IFNGR2 IFT25 IFT52 IFT56 IGF1R IGFBP2 IGFBP4 IGSF1 IL10RB IL13RA1 IMP4 INAVA INPP1 IQCK IRF2BP2 ISG20 ITFG2 ITGA3 ITGB1BP1 JAK1 JTB KATNA1 KCTD6 KDM7A KHDRBS3 KHK KHNYN KIAA0319L KIDINS220 KIF11 KIF20A KIF23 KIF5B KIFAP3 KISS1R KLC1 KLF12 KLF9 KLHDC3 KLHDC9 KLHL5 KNG1 KNOP1 KRAS KRT19 KRT24 KYAT1 L3MBTL1 LACTB LAGE3 LAIR2 LAMC1 LAMP1 LAPTM4B LARGE1 LARP1B LEFTY2 LGALS3 LIAS LIMK2 LIMS2 LMF2 LMNB2 LONRF1 LPAR6 LPCAT3 LPIN1 LPIN2 LRMDA LRP8 LRRC1 LRRC26 LRRC37B LRRC49 LRSAM1 LSS LYG1 LYL1 MACO1 MACROH2A1 MACROH2A2 MAEA MAGEL2 MAN2B2 MANEAL MAP2K3 MAP4K4 MAPK13 MAPKAPK3 MARCKS MARF1 MASP1 MAT2A MATN3 MBD1 MBL2 MBP MCM10 MCUB MELK MEP1A METAP2 METTL15 METTL23 METTL25 METTL9 MFSD6 MGAT2 MGST1 MGST2 MGST3 MIB2 MID1IP1 MIEF1 MKKS MKLN1 MKRN2 MLKL MLX MMAB MNT MOK MORN2 MPRIP MPZL2 MRM3 MSMO1 MSRA MSRB3 MTERF1 MTFP1 MTIF3 MTMR10 MTOR MTRR MTTP MTX3 MVD MX1 MYG1 MYH3 MYLIP MYO3B NAA20 NALCN NARS2 NCAPH2 NCBP3 NCR3LG1 NCSTN NDUFAF2 NDUFAF4 NDUFB2 NEDD8 NEK6 NFIL3 NFIX NFKBIA NFX1 NHP2 NIFK NINJ2 NLGN2 NMB NMRK1 NOPCHAP1 NPC1 NPR2 NPRL2 NPW NR2C1 NR2F1 NR2F6 NRDC NRP1 NRP2 NSDHL NSL1 NT5C2 NTAN1 NTN4 NUCB2 NUDT14 NUDT18 NUDT2 NUDT9 OCEL1 OGFOD3 ONECUT1 ONECUT2 ORC6 OSBP2 OSMR OSR1 OSTF1 OVGP1 P2RX4 P2RY11 PALMD PAN2 PANK3 PARD6A PARVA PATZ1 PCDHB2 PCDHGA1 PCLAF PCMT1 PCNX4 PCOLCE PCSK9 PDCD2 PDCD6 PDCL3 PDK3 PDLIM1 PDLIM3 PDPK1 PDXP PER2 PEX5 PEX6 PFDN1 PFKFB4 PGF PHACTR2 PHC2 PHF1 PHF10 PHF11 PHF3 PHF7 PHLDA1 PIERCE1 PIEZO2 PIM2 PIP4K2A PIP4P1 PIR PKLR PKP2 PLAAT4 PLAGL2 PLAT PLCXD1 PLD6 PLEKHH3 PLPBP PLPP1 PLSCR3 PNISR PODXL POLA2 POLE3 POLQ POLR1C POLR2L POLRMT PON3 POU2AF1 PPIC PPM1B PPP1R11 PPP1R16A PPP2CA PPP2R5A PPP2R5C PPP4R4 PRELID1 PREP PRMT5 PROM1 PRORP PROX1 PRR14L PRXL2A PSD3 PSEN2 PSMA1 PSMB10 PSMC2 PSMD9 PSME3 PSPH PTBP1 PTGR3 PTPN1 PTPN3 PTPN4 PTPRM PYGO2 QDPR QPCT RAB11FIP3 RAB1A RAB8A RACGAP1 RAD23B RAF1 RAP1GAP2 RARA RASSF4 RBM12B RBM23 RBM33 RBM42 RBM48 RBMS1 RBMS2 RBSN RCN1 RDH11 RELN REPIN1 RERE RFLNB RGL1 RGS10 RGS19 RGS2 RHBDL1 RHOBTB3 RNF122 RNF170 RPL14 RPL17 RPL21 RPL26 RPL39 RPL7 RPL7L1 RPN2 RPS11 RPS17 RPS24 RPS29 RRM2 RSBN1 RTKN RTL10 RTN4 RXRA S100A4 S100P SAC3D1 SAE1 SALL2 SAT1 SC5D SCAP SCD SCN9A SCNN1A SCYL3 SDAD1 SDHC SEC11A SEMA3B SEMA4F SERINC3 SERPINA5 SERPINB6 SESN1 SF3A3 SGSH SH2D4A SH3BGRL2 SH3BP4 SH3TC1 SIAH2 SKA1 SLBP SLC12A9 SLC17A2 SLC1A7 SLC25A36 SLC25A4 SLC26A3 SLC26A6 SLC30A1 SLC31A1 SLC35D2 SLC38A10 SLC38A3 SLC44A3 SLC48A1 SLC50A1 SLC66A2 SLC66A3 SLC67A1 SLC6A4 SLC75A1 SLC7A2 SLC7A6 SLX4 SMAD6 SMAD7 SMARCA1 SMCO4 SMIM14 SMIM3 SMPDL3A SNRPB2 SOAT2 SOBP SOX12 SOX18 SP1 SP110 SPAG16 SPATA13 SPATA2 SPATA2L SPCS3 SPEN SPOP SPP1 SPR SPRING1 SPRY1 SPTSSA SPTY2D1 SQLE SRC SRPRB SSTR2 SSUH2 ST6GALNAC6 STARD13 STAT1 STAT5B STC2 STEAP3 STK39 STK40 STRBP STRIP1 STXBP6 SUMF1 SUSD6 SYNCRIP SYNDIG1 SYS1 SYT7 TALDO1 TATDN3 TBCB TCEAL8 TEDC1 TESC TFAM TFF3 TFPI TGFBR2 TGM2 THAP10 THBS1 THOP1 THRA THYN1 TIAM2 TIMM10 TIMM23 TK1 TKT TLE1 TLN2 TMC6 TMCO1 TMEM101 TMEM138 TMEM139 TMEM150A TMEM160 TMEM169 TMEM183A TMEM184A TMEM219 TMEM237 TMEM38B TMEM43 TMEM45A TMEM50B TMEM51 TMEM59 TMEM59L TMEM91 TMSB4X TMT1A TNFRSF19 TNFRSF21 TNFSF4 TNS3 TOB1 TOM1 TOM1L2 TOMM40 TP53 TP53BP1 TP53I3 TPM3 TPP1 TPX2 TRAF3IP2 TRAK1 TRAK2 TRAM1 TRAPPC2L TRAPPC6A TRIB3 TRIM37 TRIM38 TRIM47 TRIOBP TRIP10 TRIP13 TRPM4 TSC22D3 TSEN2 TSEN34 TSPAN3 TSPO TTC32 TTI2 TUBA1B TUBA1C TUBB TUBGCP6 TXN UBAC2 UBAP2L UBASH3B UBB UBE2C UBE2D2 UBE2D3 UBE2D4 UBE2J1 UBE2K UBE3A UBL7 UBN2 UBQLN4 UBR2 UBXN8 UGDH UGT2B11 UGT2B17 UGT2B28 UGT2B4 UNC93A UPF3B UPK1A UQCC1 UQCC5 UQCRB UQCRC1 UQCRC2 UQCRH USP4 USP6NL VCAN VEZT VKORC1L1 VPS28 VPS35 VPS41 VPS45 VSIG10 VSIG2 VSNL1 WDR1 WDR25 WDR4 WDR54 WNK4 WSB1 XRCC6 XRN1 YDJC YIPF6 YWHAB YWHAQ ZC3HAV1 ZDHHC19 ZFAND1 ZFC3H1 ZFYVE19 ZIC2 ZMAT2 ZMAT3 ZMAT5 ZMYM3 ZMYND11 ZMYND15 ZNF160 ZNF207 ZNF248 ZNF320 ZNF322 ZNF443 ZNF503 ZNF513 ZNF526 ZNF77 ZNF792 ZNF821 ZNF827 ZWILCH ZXDC

Column: 12864_2013_Article_6137.nxml--Symbol
Caption: DMR the presence of at least two neighboring DMPs within a minimum gap of **1**  Differentially methylated regions (DMRs) after TGF-β exposure in two liver cancer cell lines and two time points (4 days treatment and 4 additional days post-release)EPHX1TUBGCP2UNC119BMIR17HGLOC91450MAP1LC3BCOL1A1SMIM5FOXK2ZNF730ZNF254DNMT3BPELORPS18CALD1DNAJB6NCS1
Genes (15): CALD1 COL1A1 DNAJB6 DNMT3B EPHX1 FOXK2 MAP1LC3B NCS1 PELO RPS18 SMIM5 TUBGCP2 UNC119B ZNF254 ZNF730

Column: 12864_2013_6137_MOESM2_ESM.xls-Cd133signature-UCSC_REFGENE_NAME
Caption: a genome-wide DNA methylome analysis in FACS-sorted CD133- and CD133+ fractions from Huh7 and HepG**2**  Additional file 2: Table S1: Differentially methylated sites in CD133- vs. CD133+ cells, based on Infinium HM450 data. (XLS 338 KB)
Genes (217): ABLIM3 ACER3 ADAMTS17 AMBN AMPD3 AP3B2 APBA1 ARHGAP31 ARHGEF10 ASCL1 ATP10B ATP8A2 B3GNT4 B4GALNT3 BHLHA9 BICC1 BMP3 BRD3OS BRSK2 C14orf180 CASD1 CAV1 CCNH CFAP73 CFAP92 CFAP95 CHRNA7 CLDN7 CNNM4 CNTN2 CPEB1 CRHR2 CRTAC1 CSGALNACT2 CSMD1 CSRNP3 CYP2C8 DAB1 DBX1 DCANP1 DCP2 DLGAP2 DNAH10 DNAJB13 DNER DSCAM DTX1 EBF2 EBF3 EPHX4 ESRRB EXD3 FAM184B FBN1 FBN2 FBN3 FGF11 FGF12 FGFBP2 FKBP8 FMN1 FOXF1 FOXJ3 FUZ FXYD4 GABRP GALNT18 GIMAP7 GJB5 GLB1L2 GLB1L3 GLYATL1 GNA13 GPR101 GPR137B GPR174 GPR6 GPR68 GREM2 GRK1 GUCY1A2 H2AP HLA-DQA1 HOXA13 HS3ST1 HS3ST2 HS3ST3A1 HTRA1 IER2 IGSF5 IL17D IL17RD IL2RB IRF4 IRF6 IRS4 JAKMIP3 KCNG2 KCNIP1 KIF6 KLF12 KLHL31 KLK1 KLRK1 LDOC1 LMBRD1 LMF1 LRP11 MACROH2A1 MAGEC2 MAML3 MED12L MGMT MST1R MXRA5 MYLK4 MYO1F MYOM2 NANOS1 NBL1 NEUROG1 NKAIN3 NKX2-3 NLGN1 NLRP12 NOS1 NPHS2 NTN3 NUBP2 NXF3 OLFM3 OPCML OR11H4 OR2T8 OR5W2 OR8U8 PALM3 PDE3A PDE4A PDZD4 PKHD1 PLCH2 POU2F3 PRKAG2 PRSS16 PRSS55 PTCHD1 PTGS2 PYGO1 RAB7A RAB9B RADIL RASA3 RBFOX3 RFLNB RGMA RND3 RNF220 RPS4Y2 RSF1 RSPO1 RYR3 SCARA3 SCIN SDK1 SEMA3A SFMBT2 SHISA3 SHROOM3 SIX3 SLC16A2 SLC20A2 SLC38A2 SLC45A1 SLC6A13 SLC6A7 SLCO6A1 SLITRK4 SNCAIP SNTG1 SORCS2 SOX17 SPEG SPINK13 SRRM3 ST18 SUPT7L SV2C SYCN SYNDIG1L TACR3 TCF7L1 TENM2 TGIF2LX THEM6 TMEM132C TMEM220 TMEM233 TNPO2 TPM3 TRAF3IP3 TRIM68 TRIOBP TTBK1 TTLL8 UVRAG VIPR2 WDR72 WHAMM WNT6 WNT9A XRCC5 ZFP92 ZFYVE28 ZNF236 ZNF469 ZNF862
